Paper: PMC4931513
Gene lists read by software from the paper's tables and supplementary files (Rummagene). Names were converted to human gene symbols, whatever the organism studied; row order is not kept.

Column: srep28865-s2.xls-Sheet1-Gene_Symbol
Caption: Supplementary Table 2
Genes (348): ACTA1, ACTB, ACTC1, ACTG1, ACTN1, ACTN2, ACTN4, ACTRT2, ADD1, ADD2, ADD3, ARAP1, ARAP2, ARAP3, ARHGAP1, ARHGAP10, ARHGAP11A, ARHGAP12, ARHGAP15, ARHGAP17, ARHGAP18, ARHGAP19, ARHGAP20, ARHGAP21, ARHGAP22, ARHGAP23, ARHGAP24, ARHGAP25, ARHGAP26, ARHGAP27, ARHGAP28, ARHGAP29, ARHGAP30, ARHGAP32, ARHGAP33, ARHGAP39, ARHGAP4, ARHGAP44, ARHGAP5, ARHGAP6, ARHGAP8, ARHGAP9, ARHGEF1, ARHGEF10, ARHGEF10L, ARHGEF11, ARHGEF12, ARHGEF15, ARHGEF16, ARHGEF17, ARHGEF18, ARHGEF19, ARHGEF2, ARHGEF26, ARHGEF3, ARHGEF38, ARHGEF4, ARHGEF5, ARHGEF6, ARHGEF7, ARHGEF9, ARID4A, ARPC1A, ARPC1B, ARPC2, ARPC3, ARPC4, ARPC5, AVIL, CAV1, CAV2, CD2AP, CDC42, CDC42BPA, CDC42BPB, CFL1, CKAP5, CLASP1, CLASP2, CLIP1, CLIP2, CLIP3, CLIP4, COTL1, CSK, CTTN, DCTN1, DNM1, DNM2, DNM3, DNMBP, DOCK1, DOCK11, DOCK2, DOCK3, DOCK4, DOCK5, DOCK6, DOCK7, DOCK8, DOCK9, DSTN, DYNC1H1, DYNC1I1, DYNC1I2, DYNC1LI1, DYNC1LI2, DYNC2H1, DYNLL1, DYNLRB1, DYNLRB2, DYNLT3, EZR, FBLIM1, FLNA, FLNB, FLNC, FMN1, FMN2, FNBP1L, GSN, ILK, INCENP, ITGA1, ITGA10, ITGA11, ITGA2, ITGA2B, ITGA3, ITGA4, ITGA5, ITGA6, ITGA7, ITGA8, ITGA9, ITGAD, ITGAE, ITGAL, ITGAM, ITGAV, ITGAX, ITGB1, ITGB1BP1, ITGB1BP2, ITGB2, ITGB3, ITGB3BP, ITGB4, ITGB5, ITGB6, ITGB7, ITGB8, KIF11, KIF12, KIF13A, KIF13B, KIF14, KIF15, KIF16B, KIF17, KIF18A, KIF18B, KIF19, KIF1A, KIF1B, KIF1C, KIF20A, KIF20B, KIF21A, KIF21B, KIF22, KIF23, KIF24, KIF25, KIF26A, KIF26B, KIF27, KIF2A, KIF2B, KIF2C, KIF3A, KIF3B, KIF3C, KIF4A, KIF4B, KIF5A, KIF5B, KIF5C, KIF7, KIF9, KIFC1, KIFC2, KIFC3, LASP1, LIMA1, LIMK1, LIMK2, LIMS1, LIMS2, MACF1, MAPK1, MAPK3, MAPK8IP1, MAPK8IP2, MAPK8IP3, MAPKAPK2, MAPRE1, MAPRE2, MAPRE3, MEIS2, MSN, MYBPH, MYH1, MYH10, MYH11, MYH13, MYH2, MYH3, MYH4, MYH6, MYH7, MYH8, MYH9, MYLK, MYO10, MYO15A, MYO16, MYO18A, MYO18B, MYO1A, MYO1B, MYO1C, MYO1D, MYO1E, MYO1F, MYO1G, MYO3A, MYO3B, MYO5A, MYO5B, MYO5C, MYO6, MYO7A, MYO7B, MYO9A, MYO9B, MYOC, NCK2, NEXN, NMRK2, PAK1, PAK2, PAK4, PALLD, PARVA, PARVB, PFN1, PFN2, PHACTR4, PI4KB, PIK3CA, PIK3CB, PIK3CG, PIP5K1A, PIP5K1C, PLEC, PLS3, PRKCA, PRKCE, PRKCZ, PRKD1, PSTPIP1, PTPN12, PXN, RAC1, RAC2, RAC3, RACGAP1, RAP1GAP, RASGRF1, RASGRF2, RB1, RDX, RHOA, RHOB, RHOBTB1, RHOBTB2, RHOC, RHOD, RHOF, RHOG, RHOH, RHOJ, RHOQ, RHOU, RHOV, RND1, RND2, RND3, ROCK1, ROCK2, S1PR1, SDC3, SDC4, SDCBP, SPTAN1, SPTBN1, SPTBN2, SPTBN4, SPTBN5, STMN1, SVIL, TLN1, TLN2, TPM1, TPM2, TPM3, TPM4, TPPP, TUBA1A, TUBA1B, TUBA1C, TUBA3C, TUBA3D, TUBA3E, TUBA4A, TUBA8, TUBB, TUBB1, TUBB2A, TUBB2B, TUBB3, TUBB4B, TUBB6, TUBB8, VASP, VCL, VIL1, VIM, WAS, WASF1, WASF2, WASF3, WHAMM, WIPF1, WIPF2, WIPF3, ZYX

Column: srep28865-s3.xls-Sheet1-Gene_Symbol
Caption: Supplementary Table 3
Genes (41): ACTB, ADD1, ARAP2, ARHGAP28, ARHGEF10L, ARPC1A, ARPC2, CDC42, CFL1, DNM2, DNM3, DYNC1H1, DYNLL1, INCENP, ITGA2B, ITGAM, ITGB5, KIF15, KIF1A, KIF2B, KIF3B, KIF4B, KIF7, LIMS1, MAPK8IP1, MAPRE2, MYO18B, MYO3A, MYO6, NCK2, PFN2, PIK3CA, PLS3, RHOH, SDCBP, TPPP, TUBB, TUBB1, TUBB2A, VIL1, WIPF3

Column: srep28865-s4.xls-Sheet1-Gene_Symbol
Caption: Supplementary Table 4
Genes (56): RAB10, RAB11A, RAB11B, RAB12, RAB13, RAB14, RAB15, RAB17, RAB18, RAB19, RAB1A, RAB1B, RAB20, RAB21, RAB22A, RAB23, RAB24, RAB25, RAB26, RAB27A, RAB27B, RAB28, RAB2A, RAB2B, RAB30, RAB31, RAB32, RAB33A, RAB33B, RAB34, RAB35, RAB36, RAB37, RAB38, RAB39B, RAB3A, RAB3B, RAB3C, RAB3D, RAB40A, RAB40B, RAB40C, RAB41, RAB43, RAB4A, RAB4B, RAB5A, RAB5B, RAB5C, RAB6A, RAB6B, RAB7B, RAB8A, RAB8B, RAB9A, RAB9B
